Gene lists read by software from the paper's tables and supplementary files (Rummagene). Names were converted to human gene symbols, whatever the organism studied; row order is not kept.

Genes (357): ABCA13, ACSL4, ACTR3C, ADA, ADGRG4, ADGRV1, ADRB2, ADSL, AFF2, AGTR2, AGXT2, AHI1, ALDH5A1, ALDH7A1, AMT, ANK2, ANK3, AP1S2, APOE, ARHGEF6, ARID1B, ARNT2, ARSF, ARSH, ARX, ASMT, ATP10A, ATP1B4, ATRX, AUTS2, AVPR1A, BANK1, BCKDK, BDNF, BEND2, BICDL1, BLTP2, BRAF, BRCA2, BTD, C4B, CACNA1C, CACNA1F, CACNA1G, CASK, CCDC138, CD38, CDH10, CDH22, CDH8, CDH9, CDKL5, CEP290, CFHR2, CHD7, CHD8, CHRNA7, CNTN4, CNTNAP2, COL25A1, COMT, CREBBP, CSTF2T, CT45A5, CTNNA3, CTTNBP2, CUL3, CXCR3, CYP2C18, DAB1, DBF4B, DCX, DEAF1, DGAT2L6, DHCR7, DISC1, DLGAP2, DLX6, DMD, DMPK, DNAH5, DNER, DNMT3A, DOCK4, DPYD, DRD1, DRD2, DRD3, DRP2, DSTYK, DUSP3, DYRK1A, EHMT1, EIF4E, EN2, EP400, EPHB2, ERBB4, ESR1, ESRRB, FAM91A1, FAT1, FBXO33, FEZF1, FEZF2, FGD1, FGFR2, FHIT, FMR1, FOLR1, FOXG1, FOXP1, FOXP2, FRK, FTSJ1, GABRA4, GABRB1, GABRB3, GALNT18, GAMT, GATM, GNB1L, GNS, GPHN, GPR139, GRIA3, GRIK2, GRIN2A, GRIN2B, GRIN3B, GRM8, GSE1, GSTM1, GUCY2D, GYG2, HAP1, HAUS7, HDAC4, HEPACAM, HGSNAT, HLA-A, HLA-DRB1, HOXA1, HRAS, HS3ST5, HTR1B, HTR3A, IGF2, IL1RAPL1, IMMP2L, IQSEC2, ITGA4, ITGB3, ITIH6, JARID2, JMJD1C, KATNAL2, KCND2, KCNJ11, KCNMA1, KDM4C, KDM5C, KIAA1210, KIRREL3, KMT5B, KNG1, KRAS, L1CAM, L2HGDH, LAMB1, LAMC3, LAMP2, LMCD1, LRFN5, LRP1, LRP2, LRRC1, LRRC69, LUZP4, LZTS2, MACROD2, MAGEC3, MAGEL2, MAOA, MAP2K1, MAPK3, MARK1, MBD1, MBD5, MCF2, MECP2, MED12, MED13L, MEF2C, MEGF11, MET, METTL22, MFSD6, MICAL2, MICB, MID1, MKKS, MRTFB, MTF1, MTHFR, MTHFS, MTMR8, MYO16, MYO7B, NAGLU, NDP, NEXMIF, NF1, NFIA, NFIX, NHS, NIPBL, NLGN1, NLGN3, NLGN4X, NLGN4Y, NPHP1, NR3C2, NRCAM, NRXN1, NSD1, NTM, NTNG1, NTRK3, OCRL, OMG, OPHN1, OTC, OTOGL, OTX1, OXTR, PAFAH1B1, PAH, PARP10, PAX6, PCDH11X, PCDH19, PER1, PEX7, PHF6, PHF8, PIR, PITX1, PIWIL4, PLAT, PLXNA4, POGZ, POMGNT1, POMT1, POU6F2, PPM1D, PQBP1, PRDX4, PRIM2, PRKCB, PRKN, PRKX, PRPF39, PRSS12, PTCHD1, PTEN, PTH2R, PTPN11, PTS, PZP, RAB2A, RAB39B, RAI1, RAPGEF4, RBFOX1, RELN, RFX8, RHOXF1, RIMS1, RIMS3, RNF128, RNF135, RNF38, RPE65, RPGRIP1L, RPL10, RPS6KA3, RTL4, S100G, SATB2, SBF1, SCN1A, SCN2A, SEMA5A, SEZ6L2, SGSH, SHANK2, SHANK3, SLC13A1, SLC22A14, SLC25A12, SLC30A5, SLC60A2, SLC6A4, SLC6A8, SLC9A6, SLCO1C1, SLTM, SMC1A, SND1, SNRPN, SPAST, SRPX2, ST8SIA2, STX1A, STXBP1, SYN1, SYN2, SYNE1, SYNGAP1, SYPL1, SYT17, TAS2R1, TAS2R3, TBL1XR1, TBR1, TBX1, TCF4, TGM4, TM4SF19, TMLHE, TPH2, TRIO, TRIP12, TSC1, TSC2, TSPAN12, TTN, TUBA1A, UBE3A, UPF3B, UPP2, USH2A, VASH1, VPS13B, VSIG1, WDR55, WNT2, XPO1, YWHAE, YWHAZ, ZCCHC13, ZNF157, ZNF385B, ZNF493, ZNF674, ZNF81
Column: HUMU-40-801-s004.xlsx-Table_S5-Supp_Table_S5_The_distribution_of_the_number_of_different_variant_sets_for_each_gene
Caption: Supporting information  Click here for additional data file

Genes (111): ACSL4, ADSL, AFF2, AGTR2, AHI1, ALDH5A1, ALDH7A1, AP1S2, ARHGEF6, ARX, ATRX, BRAF, BTD, CACNA1C, CACNA1F, CASK, CDKL5, CEP290, CHD7, CHRNA7, CNTNAP2, CREBBP, DCX, DHCR7, DMD, DMPK, DPYD, EHMT1, FGD1, FGFR2, FMR1, FOLR1, FOXG1, FOXP1, FTSJ1, GAMT, GATM, GNS, GRIA3, GRIN2B, GUCY2D, HDAC4, HEPACAM, HGSNAT, HOXA1, HRAS, IGF2, IL1RAPL1, IQSEC2, KCNJ11, KRAS, L1CAM, L2HGDH, LAMP2, MAGEL2, MAP2K1, MBD5, MECP2, MED12, MEF2C, MID1, MKKS, NAGLU, NDP, NEXMIF, NF1, NFIX, NHS, NIPBL, NLGN4X, NPHP1, NRXN1, NSD1, OCRL, OPHN1, OTC, PAFAH1B1, PAH, PCDH19, PHF6, PHF8, POMGNT1, POMT1, PQBP1, PRSS12, PTEN, PTPN11, RAB39B, RAI1, RNF135, RPE65, RPGRIP1L, SATB2, SCN1A, SGSH, SHANK3, SLC6A8, SLC9A6, SMC1A, SYN1, SYNGAP1, TBX1, TCF4, TSC1, TSC2, UBE3A, UPF3B, VPS13B, YWHAE, ZNF674, ZNF81
Column: HUMU-40-801-s002.docx-1-Gene_Symbol
Caption: Supporting information  Click here for additional data file

Genes (246): ABCA13, ACTR3C, ADA, ADGRG4, ADGRV1, ADRB2, AGXT2, AMT, ANK2, ANK3, APOE, ARID1B, ARNT2, ARSF, ARSH, ASMT, ATP10A, ATP1B4, AUTS2, AVPR1A, BANK1, BCKDK, BDNF, BEND2, BICDL1, BLTP2, BRCA2, C4B, CACNA1G, CCDC138, CD38, CDH10, CDH22, CDH8, CDH9, CFHR2, CHD8, CNTN4, COL25A1, COMT, CSTF2T, CT45A5, CTNNA3, CTTNBP2, CUL3, CXCR3, CYP2C18, DAB1, DBF4B, DEAF1, DGAT2L6, DISC1, DLGAP2, DLX6, DNAH5, DNER, DNMT3A, DOCK4, DRD1, DRD2, DRD3, DRP2, DSTYK, DUSP3, DYRK1A, EIF4E, EN2, EP400, EPHB2, ERBB4, ESR1, ESRRB, FAM91A1, FAT1, FBXO33, FEZF1, FEZF2, FHIT, FOXP2, FRK, GABRA4, GABRB1, GABRB3, GALNT18, GNB1L, GPHN, GPR139, GRIK2, GRIN2A, GRIN3B, GRM8, GSE1, GSTM1, GYG2, HAP1, HAUS7, HLA-A, HLA-DRB1, HS3ST5, HTR1B, HTR3A, IMMP2L, ITGA4, ITGB3, ITIH6, JARID2, JMJD1C, KATNAL2, KCND2, KCNMA1, KDM4C, KDM5C, KIAA1210, KIRREL3, KMT5B, KNG1, LAMB1, LAMC3, LMCD1, LRFN5, LRP1, LRP2, LRRC1, LRRC69, LUZP4, LZTS2, MACROD2, MAGEC3, MAOA, MAPK3, MARK1, MBD1, MCF2, MED13L, MEGF11, MET, METTL22, MFSD6, MICAL2, MICB, MRTFB, MTF1, MTHFR, MTHFS, MTMR8, MYO16, MYO7B, NFIA, NLGN1, NLGN3, NLGN4Y, NR3C2, NRCAM, NTM, NTNG1, NTRK3, OMG, OTOGL, OTX1, OXTR, PARP10, PAX6, PCDH11X, PER1, PEX7, PIR, PITX1, PIWIL4, PLAT, PLXNA4, POGZ, POU6F2, PPM1D, PRDX4, PRIM2, PRKCB, PRKN, PRKX, PRPF39, PTCHD1, PTH2R, PTS, PZP, RAB2A, RAPGEF4, RBFOX1, RELN, RFX8, RHOXF1, RIMS1, RIMS3, RNF128, RNF38, RPL10, RPS6KA3, RTL4, S100G, SBF1, SCN2A, SEMA5A, SEZ6L2, SHANK2, SLC13A1, SLC22A14, SLC25A12, SLC30A5, SLC60A2, SLC6A4, SLCO1C1, SLTM, SND1, SNRPN, SPAST, SRPX2, ST8SIA2, STX1A, STXBP1, SYN2, SYNE1, SYPL1, SYT17, TAS2R1, TAS2R3, TBL1XR1, TBR1, TGM4, TM4SF19, TMLHE, TPH2, TRIO, TRIP12, TSPAN12, TTN, TUBA1A, UPP2, USH2A, VASH1, VSIG1, WDR55, WNT2, XPO1, YWHAZ, ZCCHC13, ZNF157, ZNF385B, ZNF493
Column: HUMU-40-801-s002.docx-2-Gene_Symbol
Caption: Supporting information  Click here for additional data file

Genes (11): CDKL5, HEPACAM, IQSEC2, MAP2K1, MBD5, MEF2C, NF1, PTEN, RNF135, SHANK3, TSC2
Column: HUMU-40-801-s002.docx-3-Gene
Caption: Supporting information  Click here for additional data file

Paper: PMC6593842
